Paper: PMC8419871
Gene lists read by software from the paper's tables and supplementary files (Rummagene). Names were converted to human gene symbols, whatever the organism studied; row order is not kept.

Column: tvst-10-11-6_s005.xlsx-Arkusz1-Unnamed_1
Caption: Out of 358 identified sequence variants, 97 resulted in amino acid missense substitutions (**Supplementary Table S5**)  Supplement 5
Genes (10): MT-ATP6, MT-ATP8, MT-CO1, MT-CO2, MT-CO3, MT-ND2, MT-ND3, MT-ND4, MT-ND4L, MT-ND5

Column: tvst-10-11-6.nxml--Gene
Caption: 15 SNPs were determined to be deleterious by four, three, and two algorithms, respectively (**Table 2**)  Sequence Variants Causing Possibly Damaging Amino Acid SubstitutionsGeneMT-ND1MT-ND2MT-CO1MT-CO2MT-ATP8MT-ATP6MT-ND4MT-ND5
Genes (7): BCL2, DLC1, IRS1, P4HB, SLC16A1, TEK, TGFB1
